Paper: PMC12872457
Source: Rummagene, which extracts columns of genes from supplementary tables. Genes are given as human symbols even where the study used another organism, and not in the table's order.

Column: 41586_2025_9829_MOESM7_ESM.xlsx-Fig_2g-Gene
Genes (7): CCL23, CD36, GP2, APOC3, DPP4, TNFAIP2, SOX8

Column: 41586_2025_9829_MOESM8_ESM.xlsx-Fig_3d-Gene
Genes (7): CD74, IRF1, NFKB1, HLA-DPA1, NFKB2, HLA-DPB1, RFX5

Column: 41586_2025_9829_MOESM12_ESM.xlsx-Extended_Data_Fig_2a-Gene
Genes (7): APOB, ACE2, CYP3A4, MEP1A, MUC17, MTTP, CES2

Column: 41586_2025_9829_MOESM12_ESM.xlsx-Extended_Data_Fig_2b-Gene
Genes (15): FYB1, NPR1, NCF4, STING1, ICAM2, CCL20, PTAFR, TNFAIP3, SLC2A6, MIA, C5AR1, SPIB, TMC8, EHF, GABRP

Column: 41586_2025_9829_MOESM12_ESM.xlsx-Extended_Data_Fig_2f-Gene
Genes (6): AVIL, MKI67, LGR5, CHGA, BEST4, MUC2

Column: 41586_2025_9829_MOESM15_ESM.xlsx-Extended_Data_Fig_5m-Genes
Genes (7): TNFAIP2, SOX8, GP2, CCL23, SPIB, ICAM2, HLA-DRA

Column: 41586_2025_9829_MOESM17_ESM.xlsx-Extended_Data_Fig_8c-Gene
Genes (6): TLR1, TLR4, CLEC7A, TLR6, IFIH1, NLRP3

Column: 41586_2025_9829_MOESM17_ESM.xlsx-Extended_Data_Fig_8d-Gene
Genes (6): CAV1, CLTA, CAV2, CLTC, SCARA3, SCARA5

Column: 41586_2025_9829_MOESM17_ESM.xlsx-Extended_Data_Fig_8e-Gene
Genes (6): CTSD, CTSS, CTSV, CTSE, CTSB, CTSA
